Source: Rummagene, which extracts columns of genes from supplementary tables. Genes are given as human symbols even where the study used another organism, and not in the table's order.

Genes (19): ATP2A1 NFATC2IP SERPINF2 EIF3C SHROOM3 PPIF SH2B1 SHBG NYNRIN NF1 BAIAP2L1 RTL9 BRI3 PRPF8 PRMT6 SULT1A1 TUFM PABPC4 BMP8A
Column: 41467_2025_57372_MOESM5_ESM.xlsx-Supplementary_Data_3-Supplementary_Data_3_GTEx_Gene_Expression_Colocalization_Results; 41467_2025_57372_MOESM5_ESM.xlsx-Supplementary_Data_3-Unnamed_1

Genes (6): IQSEC1 HLX DIPK1A ROS1 ELAVL1 JMJD1C
Column: 41467_2025_57372_MOESM8_ESM.xlsx-Supplementary_Data_8-Unnamed_12

Paper: PMC12048691
